Gene lists read by software from the paper's tables and supplementary files (Rummagene). Names were converted to human gene symbols, whatever the organism studied; row order is not kept.

Genes (219): CBLN4, GCNT2, SLC39A8, FAM163A, GADL1, XKR5, ART1, MYH8, ZNF804A, LYL1, ST8SIA2, MMP11, IL20RA, BRICD5, PTPRK, PAK1, NPPC, MYOZ3, PDK4, CSRP2, PDE4C, CATSPER4, NR4A1, PADI2, ATP1A4, CCDC157, MEF2C, ALK, MYBPC2, LMOD3, CTXN3, MYF6, CCDC88C, EYA2, ATF3, SDR42E1, MEGF10, FHOD1, IFITM10, PFKFB4, PSTPIP2, SLC6A1, SESN1, SYNPO2, NFATC1, ARL11, FOSB, ZBED3, TM4SF18, WFIKKN2, RHOF, PKP2, TBR1, ATXN1, MYBPC1, DHDH, LHB, SEMA6C, NEB, SCN4A, MLC1, EGR1, LMOD1, SEL1L3, ARPP21, BCL6, CCL19, IQCH, RSPO2, BRI3BP, CAPN3, UBAP1L, GANC, TMEM38A, FAM110C, GAREM2, RNF144B, NSG2, FILIP1L, PWWP2B, SGIP1, PRSS35, SYPL2, PACSIN1, MBNL1, PPP1R27, SHB, MYBPH, TPPP2, SMTNL1, NEURL1, DKKL1, HMGB3, DOK5, ATP8A1, FHL3, BOLL, LINGO1, AGBL2, CHRND, KCNQ5, JSRP1, SLN, OTUD1, TAX1BP3, FAM174B, SPECC1, PVALB, MUC4, ALDH1B1, CDK6, COX7A2, ALDH1A2, GSTK1, FAM78A, GPR88, FOXO6, NTF4, CSMD2, CLIC4, MSS51, LCTL, BTG2, CITED4, FSCN2, CATSPERH, NMRAL1, CACNA2D2, SLC9A5, NOS1, NIPAL1, MYH4, MAFA, KCNT1, MATCAP2, NR6A1, H4C7, PPM1H, KIFC3, MYLK2, SCN1A, RYR1, ROBO2, CAVIN4, ENO4, MYH3, KCNE5, SLC8A3, PFKFB3, CACNA1S, GRB7, CPQ, H3C2, TCF21, CX3CL1, LMCD1, DCLK3, NRTN, OSCP1, CNTF, MYL11, HK2, BIN1, EGR3, MYH2, KCNG2, NAPRT, CHD5, PHTF2, CSGALNACT2, KCNC4, NANOS1, TNNC2, CCNB1IP1, MYL1, TMPRSS9, LPAR2, SEMA4D, PITX3, CDH15, ZBED8L, CLCN1, CACNG1, TMOD4, IGFN1, TRIM72, NEBL, LANCL3, RAB20, GGT7, MYOZ1, ISOC1, TMCC1, PDLIM3, MLXIP, SNAI3, SCN4B, PRKCQ, PDE4A, DNA2, ABCC1, NR4A3, CA13, AMPD1, ATP2A1, KCNB1, HS6ST2, CNTN2, PACRGL, ADGRA1, HEBP2, HHAT, PLPPR1, TSSK6, GNMT, NR4A2, ADAM19, VSNL1, MYL6B
Column: peerj-11-15093-s006.csv--genes
Caption: was the most significant (Fig. 3A), and there were 223 genes in magenta module (**Table S3**)  Genes associated with muscle tissue  Click here for additional data file

Genes (19): PPP1R27, MYOZ3, TMOD4, MSS51, JSRP1, ART1, ARPP21, MYBPC2, SCN4A, IGFN1, MYF6, CLCN1, LMOD3, MYBPH, RYR1, SLC9A5, ATP2A1, TRIM72, CAPN3
Column: peerj-11-15093-s008.csv--x
Caption: 0.80 as criteria, and these genes have close interrelationships with each other (Fig. 5A; **Table S5**)  The hub gene identified in the gene co-expression network  Click here for additional data file

Paper: PMC10105563
